Paper: PMC7044285
Source: Rummagene, which extracts columns of genes from supplementary tables. Genes are given as human symbols even where the study used another organism, and not in the table's order.

Column: 41598_2020_Article_60521.nxml--Target
Caption: healthy controls and five celiac patients on a gfd were checked for expression of COL**1**  RT-PCR amplification of genes of interest to confirm RNA array data derived from NanoString analysisRelative mRNA expression of selected genes of organoidsGAPDHCOL1A2COL12A1FN1SERPINE1
Genes (5): GAPDH COL1A2 FN1 COL12A1 SERPINE1

Column: 41598_2020_60521_MOESM1_ESM.docx-0-Suppl_Table_1_Gene_expression_of_organoids_generated_from_duodenal_biopsies_of_healthy_controls_patients_with_active_CD_and_in_remission_CD_gfd
Caption: excluding crucial alterations in basic metabolisms. (Corresponding RNA data are available in Supplemental Table **1**)  Dataset 1
Genes (74): DDX50 TRIM39 MRPS5 COG7 VEGFC RHOC HDAC3 G6PD DNAJC14 HPRT1 TERF2IP COL3A1 ALAS1 CC2D1B CNOT4 MTMR14 NUBP1 PRPF38A SF3A3 COL1A2 CASP8 BID MRC2 TNC TLK2 FCF1 PCLAF FGFR1 NOL7 ERCC3 RHOG BCL2 EIF2B4 COL12A1 ID1 RND3 CNOT10 STK17A ABCF1 H2AC18 AGK TFCP2 RGS6 POLR2A ZNF346 NDC80 ZKSCAN5 GPATCH3 CDH11 ZC3H14 FN1 RHOJ DHX16 MCM5 ZNF143 BTG2 AMMECR1L VRK2 SDHA CEBPG TIMP3 FGF7 SAP130 TUBB CEBPA GUSB USP39 SERPINE1 PPIA TBP EDC3 H1-2 TMUB2 CEBPD
